Paper: PMC4475460
Gene lists read by software from the paper's tables and supplementary files (Rummagene). Names were converted to human gene symbols, whatever the organism studied; row order is not kept.

Column: v1.xml-Table_1-Target_Genes
Genes (9): AKR1C3, ALG9, AR, CYP19A1, ESR1, ESR2, PGR, RPL13A, STS

Column: v1.xml-Table_2-Gene_Symbol
Genes (7): AKR1C3, AR, CYP19A1, ESR1, ESR2, PGR, STS

Column: v1.xml-Table_3-Gene_Symbol
Genes (35): ACHE, ADRA1A, AGRP, AR, DRD1, DRD2, ESR1, ESR2, GABBR1, GABBR2, GABRA1, GABRA5, GNRH1, GNRH2, HTR1A, HTR2A, HTR2C, INSR, KISS1, KISS1R, LEPR, MC2R, MC4R, MCHR1, NPY, NPY1R, NPY2R, NPY5R, PDYN, PGR, POMC, SLC18A2, SLC6A3, SLC6A4, TAC3
